Paper: PMC5084393
Gene lists read by software from the paper's tables and supplementary files (Rummagene). Names were converted to human gene symbols, whatever the organism studied; row order is not kept.

Column: 12014_2016_Article_9132.nxml--Gene_ID
Caption: profiling was performed on matched malignant and control tissue and yielded a total of 10,71**2**  Top 10% discriminants of adenocarcinomaSPTBSLC4A1SPTA1ANK1EPRSHBG1HBG2COPG1HYOU1PTRFPDIA4APEX1STOML2LRPPRCNANSHBD
Genes (16): HBD CAVIN1 HBG2 HYOU1 SPTA1 SLC4A1 PDIA4 EPRS1 HBG1 LRPPRC NANS ANK1 SPTB APEX1 COPG1 STOML2

Column: 12014_2016_9132_MOESM1_ESM.docx-0-Gene_ID
Genes (366): NAPRT ALDH1B1 VCP RCC1 ARHGDIB ARHGDIA YWHAG TUBA1B PRPF19 PSMD2 GSTO1 LMNA LAP3 PSMA4 ANXA6 MPST LAMB3 TMSB4X EHD2 CAPN2 TXNDC5 SHMT2 AKR1B1 CFL1 HNRNPM APOA4 NPC2 ACTR3 TINAGL1 HNRNPA2B1 LDHA ACADVL ACO2 TIMP3 DBI PDIA3 ECHS1 HINT1 PPP1CA SNX12 SSB ESD AK3 SLC25A5 LONP1 HSP90AA1 ARPC2 SF3B1 HNRNPF HSPG2 DDX39B PFN1 TWF2 PECAM1 DCN WARS1 HSPA5 UBA1 MYL6 FSCN1 GBP1 VAPA RHOA PKM MVP PRELP AKR1A1 AGER ILF2 ISOC2 NME1 ANXA2 ANXA3 GDI2 HADHB RPL6 PSME2 TPI1 EIF2S1 EZR EIF2S3 UQCRC2 EEF2 ETFA EPRS1 DDAH1 G6PD PSME1 RPS8 HNRNPL HBD CBR1 CNPY2 HSPA1B PSMA1 APEX1 PGAM1 NME1-NME2 PRDX3 LMNB1 HBG1 TRIM28 EIF1 RPS4X IDH1 SCP2 RRBP1 CD36 ACO1 ERP44 SERPINC1 EEF1A1 UBE2L3 ARPC3 LMAN1 COPG1 TALDO1 FKBP2 TUBB4B HNRNPK MYO1C RNPEP KRT2 A2M ERP29 PSMB1 PYGL YARS1 MTHFD1 NUCB1 TPD52 RPL7A FBP1 ALDH7A1 GAPDH DPYSL2 CALU TPSAB1 PIGR SOD2 FLNA RPS17 C4A IDH2 EIF4A2 ARCN1 COL6A2 ARF1 UGGT1 GOT1 PSMA7 ARF3 COL6A3 S100A10 LIMA1 ACAT1 AHNAK HBA1 CNN3 CS TUFM SERPINH1 PPA2 PARK7 ETFB HSD17B10 ATP6V1A TMSB10 KRT19 PA2G4 HEBP2 TNS1 DARS1 APRT APOH PLIN3 GPX1 VTN BLVRA RPS7 RHOC NOP56 EHD4 BASP1 AOC3 AGR2 ARF4 ENO2 DBNL RPS3 LAMC1 MYH10 CAPG SPTA1 SPTBN1 C3 ALDH2 CAPZB PLG BGN GPI EIF4A1 COL6A6 GFPT1 STOML2 KRT18 TKT COPE SUSD2 ACTN4 RAN SERPINB1 FUCA1 TAGLN P4HB SAR1A GLOD4 CLIC1 AKR1C1 PARP1 XRCC6 COPB2 TYMP EHD1 YWHAE GANAB PRDX2 BCAM CNDP2 ALDOA NNMT PGM1 RPLP0 GNPDA1 SFN NAMPT YWHAQ PGD AARS1 ANK1 ALDH6A1 SPR EEF1G NSFL1C MAPRE1 UGDH OLFML1 C4B HBB PPA1 KTN1 PTBP1 ATP5F1B NAGK DCXR AP1B1 PSMB2 USP14 ANXA4 SLC4A1 KRT8 SFXN1 EPB42 CANX ITGB1 ARF5 CALR SEC23A RPS3A HYOU1 HSP90AB1 PPP1CB GSTP1 TPSB2 ATIC FGG CAP1 PDIA4 STOM SFPQ PEBP1 HSPB1 CD74 CAV1 PPIB PYGB NUCB2 FGA KRT15 PON1 TAGLN2 NPEPPS PRDX4 S100A11 UGP2 RPS12 EFTUD2 SDHA PDXK HSPA4 CAVIN1 CAVIN2 ADH1B MYOF DNPH1 SET IQGAP1 HBG2 COTL1 CRYZ ATP6V1B2 YWHAZ SH3BGRL LAMB2 GSR MDH2 ASPN XRCC5 GDI1 PGK1 RPL4 SPTAN1 TXNRD1 CA1 EIF5A EEF1A2 LUM ERO1A COPA CTSH CKAP4 HSPD1 FH ENO1 SND1 SPTB LGALS3BP TUBB RCN1 HSPA9 YWHAH NPM1 TLN1 COL6A1 FGB CA4 LRPPRC PSMC4 DDX3X HADH AK2 GOT2 CORO1A LSP1 LCP1 HSP90B1 RPL9 ME2 COPB1 ARHGAP1 NANS NID1 HSPA8 STAT1 PPIA EHD3

Column: 12014_2016_9132_MOESM2_ESM.xlsx-Sheet1-Gene_Id
Genes (794): LAMC1 LAP3 ENO1 TPM4 ANXA6 CD36 ATP5PD APOE TUBB3 XRCC5 DYNLL1 DSTN VAMP2 PDCD6 SLC25A11 CARHSP1 NUMA1 RPS17 ANXA3 DDOST EIF5A PDHA1 EEF2 GOT2 COPE PEA15 RPS15 ACO1 EIF2S1 TUBA1C VWA1 LMCD1 LAMB3 NPC2 RAB1A SLC25A6 ALDH1A1 CALU RPS14 PIGR CS LUM EMD AP2M1 CBR1 SLC25A3 NAGK DPYSL2 TLN1 FDPS MX1 ACTR1A NUCB1 COTL1 HSPA9 AP1B1 RPS10 RAB2A ACADVL NAPA SELENBP1 ANXA4 PSMC3 CDC42 CAND1 SNRPE LDHA SAR1B SFN CLIC4 TMSB4X HSP90AA1 NAPSA WARS1 ERP44 HADHB VTN NUCB2 ACAT1 PSMD11 S100A4 BCAP31 ARPC5 CAPZA1 CLIC5 PTGDS CKAP4 GLUD1 SDHA LONP1 CLIC1 ARF4 ERO1A SH3BGRL3 KRT1 BGN PSMC2 HSP90B1 EZR SNRPD2 CALR PRDX6 NDUFA5 ADH5 COL6A6 HSD17B11 RHOC SERPINA1 LTA4H DBI ATL3 HINT1 FKBP2 PYGB EPPK1 RHOA CLIC2 TMED9 ANXA2 RPL6 COPG1 ARCN1 COL6A3 MYL12B RPL22 MOGS RPL28 CA2 GSTK1 FABP5 HSPA1B GLO1 ORM1 PGLS STAT1 ME2 LIMA1 GDI2 PSMA1 CNN3 HLA-DRB4 HSD17B12 COL6A2 MIF PKM TOM1 COPS8 ISOC2 GSTM2 GDI1 HEBP1 CTNNB1 PLS3 FUCA1 SLC4A1 SQOR APEX1 RRAS H2AC20 RTN4 SERPINB1 CTSH RPS19 CAVIN1 TPT1 LMAN1 H2AC11 MYL6 FGB MYH9 EEF1A1 DDAH1 CAPG RPS3A VAPA PLEC IDH2 AARS1 RAP2B VIM SLC25A4 CNP CKB ANK1 RPL17 SCFD1 ARF6 AK2 GRB2 CYB5R1 CLTC SKP1 GMFB EPHX1 DCTN2 TPD52 EFEMP1 RPS9 RACK1 RPS4Y1 PRDX4 TPSB2 HNRNPL NPEPPS PSMB2 EIF3H H2AX H2AC1 MAPK3 ETFB HADHA TYMP EHD4 CTNND1 XRCC6 PDIA3 CRIP2 PPP2R1A HPRT1 CD74 RAC2 JUP ALDH3A2 SEC23A F2 FBLN1 POLR2E AHSG PSMC5 KRT2 ACTG2 UGP2 SAR1A RPS4X ERGIC1 COX6B1 CNDP2 LAMTOR1 HSBP1 SFTPA2 A1BG ORM2 EIF3I AGER MAOB ACTG1 HP EIF4A2 ALCAM STOML2 GANAB HLA-DRB3 LSM3 ARL8B ACTBL2 S100A10 CORO1A PDXK PEBP1 CA1 HSPA8 EFTUD2 VCP YARS1 TNS1 HLA-DRA HNRNPF CCT7 RPS11 GM2A CSTB HSPB6 HEBP2 BLVRA ATP5F1D ERP29 ARPC3 AK3 POSTN DYNLL2 EHD3 HNRNPK ARPC4 ASPN PPA1 GBP1 PDLIM7 HBG1 MPO ALDH7A1 MDH2 PSMD2 VPS29 AKR1A1 GNPDA1 APMAP ARHGAP1 FBP1 RPLP1 AKR1C1 H2BC13 KTN1 PHPT1 VCL GFPT1 AHNAK CAP1 KRT17 H2BC11 CSRP1 DNM2 PGM5 IMMT PYGL EPX H3-3A RAP1B HBG2 TUBB6 COX5A PHB1 PFN1 VPS35 MTAP RPL12 PGD OLA1 ECHS1 CAPZB HLA-DPB1 RPS21 GNAS ITGB1 PON2 RPL8 PSMB1 EHD1 PDIA4 PSMD13 GPX1 TUFM FBL GC HBB DBNL TWF2 RAB11A STOM ECH1 RPL4 TAGLN2 RNH1 GSTP1 FLNA H2AC25 ACTA1 GSTT1 TAGLN SAMHD1 AK1 PRDX2 PRDX3 DNPH1 NSFL1C PGAM1 GPI RPL9 SULT1A4 BLVRB APOA4 PNP HLA-DRB1 PLG ACTC1 CAVIN2 FH RSU1 CLU COPZ1 RPS7 PPA2 APOA1 HLA-DRB5 RRBP1 PSMC4 PGK1 ABRACL YWHAZ AGR2 STX7 EEF1G VPS26A TRIM28 PSMA7 OLFML1 KRT19 COPB1 GLRX PGM2 CRYZ HMGB1 ATP5F1A FERMT2 TINAGL1 PRELP MAGOH TMED5 SF3B1 UFM1 ETFA HPR NDUFS1 PSME1 PSMA4 RPL30 CAPNS1 MAPK1 CYB5A TOMM22 PPP1CA MAOA RPS18 LSM2 STRAP IVD HADH EIF2S3 TMEM43 SRP14 TKT AOC3 MYOF HSPE1 COPA YWHAH MFGE8 SNX3 UBB UBE2N TGM2 H2AZ2 PSMC1 GOLPH3 SERPINA3 FSCN1 RPN1 RAB14 ARL1 DCN HSPA4 RPS12 MVP PRPF19 SUSD2 COXFA4 COL6A1 COPS4 ACTN4 SPTB CNN1 CAPN1 DPY30 PSMA6 GLOD4 PYCARD ARF1 A2M RPS15A H2AZ1 GAPDH DNPEP EPB42 KCTD12 PARK7 CA4 RPN2 PPIB ACOT9 MFAP4 PECAM1 SORBS3 WDR1 ACAA2 PLIN3 ABHD14B NNMT H3C4 H3C13 ARF3 RUVBL1 MPST PRKAR2A DPYSL3 VDAC1 MYL12A DDAH2 SEC22B SET PON1 YWHAB GNB1 CAV1 LMNB2 SCP2 NAPRT NDUFV1 SPTAN1 C4A TPM2 TPSAB1 COL14A1 HNRNPA2B1 G6PD DDX39B ARPC2 HPX TUBA1B RPL7 NONO GSR ARF5 EMILIN1 LGALS3BP USP14 TXNDC5 VAT1 UGGT1 H2AJ MYH14 SERPINH1 COPB2 RCC1 NDUFA12 SFPQ ALDH6A1 S100A11 SND1 RPSA COMT DYNC1H1 HSPA5 HSD17B4 RPLP2 ATP6V1G1 SERPINF1 KRT18 SHMT2 RAB5C TUBB ATP5F1B AZGP1 TXNRD1 TUBA4A LRPPRC ARHGDIB RALA SOD3 COL12A1 DIABLO CCT8 CAPZA2 GNAI2 MYO1C UQCRC2 EIF4A3 TPI1 PPL C3 ESD ADH1B ATIC PCBP2 DECR1 NOP56 FKBP1A FERMT3 APOA2 MAGOHB CYB5R3 SH3BGRL SOD2 SFXN1 DCXR TUBB2A ATP5MG MYL9 DDX3X RAB11B ALDOA RPL7A NANS PTBP1 ATP6V1A MTHFD1 TALDO1 PGRMC1 RAP1A GSTO1 PDCD6IP RPS5 SFXN3 PSMB8 CALD1 EHD2 RPS8 GNG12 MYH10 F13A1 MTPN DES HSPG2 S100A6 S100A8 PRKACA ILF2 S100A16 SSB RCN1 FGG RPS2 EIF1 CTNNA1 PARP1 PPIA RPL13 AP2A2 H4C15 ACTR2 PPP1CB PSMC6 VAMP3 HBD GLIPR2 RPA3 MSN FTL ACTR1B ENO2 PA2G4 ACTR3 MYH11 NME1 PGM1 DBT HSPB1 APRT CMA1 PCBP1 BCAM GIMAP4 ITIH4 LMAN2 ATP5PF KRT7 AKR1B1 PCYOX1 P4HB RAB7A TIMP3 TSN PSME2 NUTF2 ATP6V1B2 LCP1 RDX RAB10 GNA11 FGA PABPN1 GOT1 GSN LSM8 RPS3 HSD17B10 CALM1 ASAH1 CAPN2 IDH1 CNPY2 SFTPB C4B CLIC6 MAPRE1 SPTA1 ACTN1 LMNA OGDH PHB2 NPM1 PAFAH1B2 LSP1 NID1 AP2A1 CFL1 LASP1 ACTB SCARB2 KRAS HPCAL1 RNPEP YWHAG ATP5PO DARS1 EPRS1 HYOU1 EEF1A2 CRYAB UBE2L3 RPL11 SPCS2 APOH UBA1 ICAM1 FLOT1 PSMA5 UGDH CANX TMSB10 BANF1 YWHAE LMNB1 NAMPT AP2B1 ALDH1B1 SERPINC1 YWHAQ TUBB2B RAD23A MGST3 H2AC21 RAB1B HSP90AB1 PFDN5 KNG1 SERPINB9 LAMB2 TCP1 IQGAP1 AIMP2 DDRGK1 BASP1 ATP5ME ERH ARL8A EIF4A1 KRT15 CCT5 HBA1 NUDT21 SERPINB6 PDLIM1 GNB4 ACO2 GMFG CCT4 FLNB PSMD6 SNX12 GSTM3 SULT1A1 APCS TTR S100A9 SPR CCT2 LGALS1 GNAQ UBE2V1 ARHGDIA RPLP0 CPNE3 NME1-NME2 SLC25A24 HNRNPM CCT3 S100A13 TMOD3 MACROH2A1 SPTBN1 CES1 KRT8 TUBB4B ALDH2 TGFBI RTRAF NIBAN2 STAT3 AMBP SLC25A5 CP GNB2 HSPD1 RAN ANXA1
